Paper: PMC3430805
Gene lists read by software from the paper's tables and supplementary files (Rummagene). Names were converted to human gene symbols, whatever the organism studied; row order is not kept.

Column: hep0056-1129-SD1.doc-0-Alternative_name
Caption: reported.21 Primers for histone lysine methyltransferases and histone lysine demethylases are included in Supporting **Table 1**
Genes (24): ASH1L DOT1L EHMT1 EHMT2 EZH2 KDM1A KDM4A KDM4B KDM4C KDM4D KDM5B KDM6B KMT2A KMT2B KMT2C KMT2E KMT5B KMT5C NSD1 SETD1A SETDB1 SMYD2 SUV39H1 SUV39H2
